Gene lists read by software from the paper's tables and supplementary files (Rummagene). Names were converted to human gene symbols, whatever the organism studied; row order is not kept.

Genes (10): AXL, DDR1, FLT3, PDGFRB, PTK7, KIT, EGFR, CSF1R, RET, KDR
Column: cancers-11-00433.nxml--Targeted_RTK
Caption: they have demonstrated their efficacy in blocking RTKs that are frequently altered in CRC. (**Table 4**)  Receptor Kinase Inhibition in CRCEGFRIGF1R/IGF1-IGF2PDGFRCSFRKITFLT3VEGFRFGFR/FGFPTK7TRKRORHGFR/c-MetAXLAng/TIE2EPHRRETDDR1ALK/ROS

Paper: PMC6521260
